Paper: PMC9882564
Source: Rummagene, which extracts columns of genes from supplementary tables. Genes are given as human symbols even where the study used another organism, and not in the table's order.

Column: media-1.xlsx-Table_S1-gene
Caption: sufficient numbers of missense carriers in each region to make risk estimates (Supplementary Methods, **Supplementary Table 1**)
Genes (9): ATM, BRCA2, CHEK2, RAD51D, TP53, BARD1, MSH6, PALB2, BRCA1

Column: media-1.xlsx-Table_S2-Gene; media-1.xlsx-Table_S3-gene; NIHPP2023.01.06.23284281v1-supplement-2.pdf-4-Unnamed_0; nihpp-2023.01.06.23284281v1.pdf-9-Unnamed_0
Caption: sufficient numbers of missense carriers in each region to make risk estimates (Supplementary Methods, **Supplementary Table 1**)
Genes (7): MSH6, TP53, BRCA2, ATM, CHEK2, BRCA1, PALB2

Column: media-1.xlsx-Table_S5-gene
Caption: sufficient numbers of missense carriers in each region to make risk estimates (Supplementary Methods, **Supplementary Table 1**)
Genes (6): BRCA1, PALB2, ATM, MSH6, BRCA2, TP53

Column: media-1.xlsx-Table_S6-gene
Caption: sufficient numbers of missense carriers in each region to make risk estimates (Supplementary Methods, **Supplementary Table 1**)
Genes (34): NBN, MSH2, FANCM, BRCA1, CDH1, FANCC, BARD1, ABRAXAS1, RAD51C, PTEN, EPCAM, STK11, BRIP1, BRCA2, ATM, AKT1, CHEK2, RECQL, MSH6, PMS2, NF1, MLH1, MRE11, XRCC2, MEN1, TP53, RAD50, GEN1, RINT1, PIK3CA, BABAM2, MUTYH, PALB2, RAD51D
